Paper: PMC8832557 (part 2 of 2)
Source: Rummagene, which extracts columns of genes from supplementary tables. Genes are given as human symbols even where the study used another organism, and not in the table's order.

Column: mmc2.xlsx-C0011881-Gene
Caption: altered genes of four metabolic diseases were selected from DisGeNET and Open Target database (**Tables S1**)  Table S1. DisGeNET query with four metabolic diseases, related to Figure 1
Genes (1059): ABCA1, ABCC11, ABCC6, ABCC8, ACACB, ACCS, ACE, ACE2, ACKR2, ACOX1, ACR, ACSS2, ACTA2, ACTB, ACTG2, ACTN4, ACVR1, ACVRL1, ADAM10, ADAM17, ADAMTS13, ADCY8, ADD1, ADD2, ADGRG1, ADH1B, ADIPOQ, ADIPOR1, ADIPOR2, ADM, ADORA1, AFM, AGER, AGT, AGTR1, AGTR2, AHSA1, AHSG, AIFM1, AIMP2, AKAP1, AKR1A1, AKR1B1, AKT1, ALB, ALCAM, ALDH2, ALKBH1, ALOX12, ALPK1, AMT, ANG, ANGPT1, ANGPT2, ANGPTL2, ANGPTL4, ANKRD1, ANO1, AOC3, APEX1, APLN, APLNR, APOA1, APOA4, APOA5, APOB, APOC1, APOC3, APOE, APOH, APOL1, APOL3, APOM, APRT, AQP1, AQP11, AQP2, AQP5, ARAP1, ARF6, ARG1, ARG2, ARID2, ARRB1, ARRB2, ATF6, ATM, ATN1, ATP2A2, ATP5F1B, ATP6AP2, AVP, AVPR2, AXIN2, AXL, AZIN1, AZU1, B2M, B3GALNT1, BASP1, BBOX1, BCL2, BCR, BDKRB2, BDNF, BECN1, BEST1, BGLAP, BGN, BMP2, BMP4, BMP7, BNIP3, BRD2, BRD4, BSG, BTRC, C3, C3AR1, C5, C5AR1, CADM1, CALB1, CALCRL, CALD1, CAMKK2, CAPN10, CARS1, CASP12, CASP3, CASP7, CASP8, CASP9, CAT, CAV1, CCHCR1, CCL1, CCL2, CCL20, CCL5, CCN2, CCNE1, CCNG2, CCR1, CCR2, CCR5, CCR6, CCT2, CD163, CD2AP, CD36, CD38, CD40LG, CD44, CD59, CD5L, CD68, CD74, CD80, CDAN1, CDC42, CDH13, CDH2, CDK5, CDKAL1, CDKN1A, CDKN1B, CDKN2A, CEBPB, CETP, CFD, CFL1, CHI3L1, CHIT1, CHN2, CHPT1, CLU, CMKLR1, CNBP, CNDP1, CNDP2, CNKSR3, CNR1, COL11A2, COL18A1, COL1A1, COL1A2, COL4A1, COL4A5, COL6A3, COL8A1, COL8A2, COPB2, CORO2B, COX8A, CP, CPB2, CPT1A, CPT1B, CPT2, CR1, CREB1, CREM, CRISP2, CRK, CRMP1, CRP, CRTC1, CRYZ, CSF1R, CSNK2A2, CST2, CST3, CTNNB1, CTSB, CTSD, CUBN, CUL5, CX3CL1, CXCL10, CXCL12, CXCL16, CXCL6, CXCL8, CXCL9, CXCR1, CXCR2, CXCR4, CYBA, CYBB, CYLD, CYP11B2, CYP19A1, CYP24A1, CYP27B1, CYP2R1, CYP4B1, DAAM1, DAPK2, DBP, DCN, DCTN4, DDAH1, DDAH2, DDIT3, DDOST, DDT, DECR1, DEFA1, DEFA3, DENR, DERL2, DES, DGKA, DGKH, DKK1, DMP1, DMTF1, DNM1L, DNMT1, DNMT3A, DNMT3B, DPP4, DPYD, DPYS, DRD3, DRG1, DSEL, DSPP, DUOX1, DUOX2, DUSP1, DUSP26, DUSP4, E2F1, E2F3, EBI3, EDA, EDN1, EDNRA, EFHD2, EFNA1, EGF, EGFR, EGR1, EHMT1, EIF2AK3, EIF3M, ELAVL1, ELAVL2, ELF3, ELMO1, ENG, ENO2, ENOX1, ENPEP, ENPP1, ENTPD1, EP300, EPAS1, EPHA1, EPHB2, EPHX2, EPO, ERBB4, EREG, ERP44, ERRFI1, ESAM, ESCO1, ESM1, ESR1, ETF1, ETS1, EZH2, EZR, F10, F2R, F2RL1, F5, FABP1, FABP2, FABP4, FAR2, FAS, FASN, FBXW7, FFAR2, FGF1, FGF11, FGF13, FGF2, FGF21, FGF23, FHL2, FIS1, FITM1, FLT1, FLT4, FN1, FN3K, FNDC5, FOXA1, FOXC1, FOXO1, FOXP1, FOXP3, FPR2, FRMD3, FSCN1, FSD1, FSD1L, FST, FTO, FUT8, G6PD, GABPA, GAS6, GAST, GC, GCG, GCK, GDE1, GDF15, GFPT1, GFPT2, GH1, GHR, GHRL, GIPR, GJA1, GJB1, GLIPR2, GLO1, GLP1R, GOLGA6A, GORASP1, GPBAR1, GPC5, GPR158, GPRC5A, GPRC5B, GPX1, GPX3, GPX4, GRAP, GRAP2, GRB2, GREM1, GREM2, GRK2, GRK3, GRK4, GRK6, GRN, GSDMD, GSK3B, GSR, GSTK1, GSTM1, GSTM2, GSTP1, GSTT1, GTF2H1, GUCY1A1, H2BC12L, HAS2, HAVCR1, HAVCR2, HCN1, HDAC2, HDAC4, HDAC5, HDLBP, HEBP1, HES1, HFE, HGF, HHIP, HIF1A, HLA-B, HLA-DPA1, HLA-DQA1, HLA-DRB1, HMCN1, HMGA2, HMGB1, HMGN1, HMOX1, HNF1A, HNF1B, HNF4A, HNMT, HP, HPGDS, HPSE, HSD11B2, HSPA1A, HSPA1B, HSPA4, HSPA5, HSPB1, HSPB2, HSPB3, HSPG2, HTR2A, HYOU1, IAPP, ICAM1, ID2, IDUA, IFNA1, IFNA13, IFNG, IGF1, IGF1R, IGF2, IGF2BP2, IGFBP1, IGFBP3, IGFBP4, IGFBP7, IKBKB, IL10, IL12RB1, IL13, IL15, IL17A, IL17B, IL18, IL18R1, IL19, IL1A, IL1B, IL1R1, IL1RN, IL2, IL20, IL22, IL33, IL33R, IL34, IL4, IL5, IL6, IL6R, IL6ST, INHBC, INPPL1, INS, INSR, INTU, IPCEF1, IPPK, IQGAP1, IRAK1, IRAK4, IRS1, IRS2, ISYNA1, ITGA1, ITGA2B, ITGAM, ITGB3, ITPR1, JAG1, JAK1, JAK2, JUN, KCNH7, KCNJ11, KCNQ1, KDM6A, KDR, KEAP1, KHDRBS1, KHK, KIRREL1, KL, KLF15, KLF2, KLF4, KLF6, KLK1, KMT2A, KNG1, KPNA2, KRT16, LAD1, LAMB2, LAMP2, LARGE1, LCK, LCN1, LCN2, LEP, LEPR, LGALS1, LGALS3, LIMK2, LIN28A, LIPC, LMNA, LOC102724334, LOXL2, LPA, LPAR1, LPAR3, LPL, LRG1, LRP2, LRP5, LRP6, LRPAP1, LRRC7, LTA, LTBP1, LYZ, MAK16, MALT1, MAP1LC3A, MAP2K2, MAP2K7, MAP3K1, MAP3K5, MAP3K7, MAP6, MAPK1, MAPK14, MAPK3, MAPK8, MARCKSL1, MARK2, MASP2, MB, MBL2, MBNL2, MCAM, MCF2L2, MCM3, MDK, MDM2, MEFV, MEP1B, MFAP1, MFHAS1, MFN2, MGAM, MGP, MICOS10-NBL1, MIF, MINDY4, MIOX, MIXL1, MLLT3, MLN, MLXIPL, MME, MMP1, MMP10, MMP12, MMP2, MMP3, MMP7, MMP8, MMP9, MMRN1, MOK, MPO, MPRIP, MRAS, MRS2, MRTFA, MSC, MSN, MSX2, MT-CO1, MT-CO2, MTDH, MTHFR, MTHFS, MTOR, MYCN, MYD88, MYH2, MYH9, MYOCD, MZF1, NAT2, NAV3, NBL1, NCALD, NCF1, NCK1, NDN, NDUFS3, NFAT5, NFE2L2, NFIA, NFIB, NFIC, NFIX, NFKB1, NFKBIA, NLRC4, NLRC5, NLRP1, NLRP3, NLRX1, NMUR2, NOD2, NOS1, NOS2, NOS3, NOTCH1, NOTCH2, NOTCH3, NOX1, NOX3, NOX4, NOX5, NPHS1, NPHS2, NPPA, NPPB, NPY, NQO1, NR0B2, NR1H3, NR1H4, NR1I2, NR2C2, NR3C2, NR4A1, NR5A1, NRG4, NRK, NSA2, NTN1, NTRK1, NTRK2, NUAK1, NUCLEOLIN, NUP62, OGA, OGN, OLR1, OPTN, OR10A4, ORAI1, P2RX7, PACSIN2, PAEP, PALD1, PALLD, PAQR3, PARN, PARP1, PAX2, PCSK1, PDE3A, PDE5A, PDGFA, PDGFRA, PDGFRB, PDK1, PDPN, PEA15, PEBP1, PECAM1, PES1, PGC, PHLPP1, PIAS4, PICK1, PIK3C2B, PIK3CA, PIK3CB, PIK3CD, PIK3CG, PIK3R1, PIK3R2, PIN1, PITX2, PKD1, PKM, PLA2G15, PLA2G1B, PLA2G7, PLA2R1, PLAU, PLB1, PLEKHH2, PLEKHO1, PLG, PLIN2, PLK2, PNO1, PNPLA2, POLDIP2, PON1, PON2, POSTN, POTEF, POU2F3, PPARA, PPARD, PPARG, PPARGC1A, PPBP, PPIA, PPIG, PPP1R8, PRKAA1, PRKAA2, PRKAB1, PRKCA, PRKCB, PRKCE, PRKCSH, PRMT1, PROC, PROS1, PRSS1, PRSS2, PRSS55, PSMA6, PSMD9, PTAFR, PTBP1, PTEN, PTGDS, PTGS1, PTGS2, PTH, PTHLH, PTK2, PTK2B, PTPA, PTPN11, PTPN2, PTPN6, PTX3, PYCARD, RAB38, RAB3A, RABGEF1, RAC1, RAMP2, RAP1A, RAPGEF5, RARRES2, RB1CC1, RBM45, RBMS3, RBP4, RBPJ, RCAN1, RCBTB1, RDX, RELA, REM1, REN, RENBP, RETN, RFC1, RHBDF2, RIPK2, RIPK3, RMC1, RMDN1, RMDN2, RMDN3, RNASE2, RNF185, RNF19A, ROCK1, ROCK2, ROS1, RPL36A, RPLP0, RPS19, RPS27A, RPS6, RRAS, S100A4, S100A8, S100A9, S100B, SAA1, SAA2, SASH1, SCAF4, SCAF8, SCD, SDC2, SELENBP1, SELL, SELP, SEMA3A, SEMA6A, SEPTIN7, SERPINB2, SERPINE1, SERPINF1, SETD7, SFI1, SGK1, SHBG, SI, SIRT1, SIRT3, SIRT4, SIRT6, SIRT7, SKIL, SKP2, SLBP, SLC12A1, SLC12A3, SLC16A3, SLC17A5, SLC22A2, SLC22A3, SLC22A6, SLC22A8, SLC2A1, SLC2A12, SLC2A2, SLC2A4, SLC30A7, SLC30A8, SLC33A1, SLC52A1, SLC52A2, SLC5A1, SLC5A2, SLC7A2, SLC9A8, SLCO6A1, SLIT2, SLPI, SMAD1, SMAD2, SMAD3, SMAD5, SMAD6, SMAD7, SMG1, SMN1, SMN2, SMPDL3B, SMURF2, SNAI1, SNRNP70, SOAT1, SOCS1, SOCS2, SOCS3, SOCS5, SOD1, SOD2, SOD3, SORBS1, SORD, SOS1, SOST, SOSTDC1, SOX2, SOX6, SP1, SPARC, SPHK1, SPINK1, SPP1, SPZ1, SQSTM1, SREBF1, SREBF2, SRGAP2, SRRM2, SRXN1, SRY, ST3GAL4, STAM2, STAP2, STAT1, STAT3, STAT5A, STAT5B, STC1, STIM1, STIM2, STK11, STS, SUMO4, SUV39H1, SYBU, SYK, SYT1, SYVN1, TALDO1, TAS2R13, TBC1D31, TBX1, TCF7, TCF7L2, TERF1, TERF2IP, TET2, TF, TFG, TFPI, TFRC, TGFA, TGFB1, TGFB2, TGFB3, TGFBI, TGFBR1, TGFBR2, TGIF1, TGM2, THBD, THBS1, THG1L, TIMM44, TIMP1, TIMP2, TIMP3, TINAG, TKT, TLR2, TLR4, TNF, TNFAIP1, TNFAIP8, TNFRSF10D, TNFRSF11B, TNFRSF1A, TNFRSF1B, TNFSF10, TNMD, TNS2, TP53, TPD52, TRAF5, TRAF6, TRDN, TREM1, TRH, TRIAP1, TRIB3, TRIM11, TRIP10, TRPC1, TRPC5, TRPC6, TSC1, TSC22D1, TSPYL2, TUG1, TWIST1, TXN, TXNIP, TYRO3, UBE2V1, UBE4A, UCHL1, UCP1, UCP2, UCP3, UGT8, ULK1, UMOD, UNC13B, UTRN, UTS2, UTS2R, VAC14, VASH1, VASH2, VAV1, VCAM1, VCAN, VDAC1, VDAC2, VDR, VEGFA, VEGFB, VEGFC, VIM, VPS51, VSIG4, VTN, VWF, WARS1, WDR83, WFS1, WNK1, WT1, WWTR1, XBP1, XDH, XPR1, XRCC1, XYLT1, XYLT2, YAP1, YBX1, YWHAZ, YY1, ZBTB16, ZEB1, ZEB2, ZFP36, ZGLP1, ZNF236, ZNF410

Column: mmc2.xlsx-48_shared_genes-ACE
Caption: altered genes of four metabolic diseases were selected from DisGeNET and Open Target database (**Tables S1**)  Table S1. DisGeNET query with four metabolic diseases, related to Figure 1
Genes (47): ACE2, ADIPOQ, AGER, AGT, AGTR1, AKT1, ALB, APOE, CAT, CAV1, CCN2, CDKN2A, CETP, CRP, EDN1, FGF2, FN1, GCG, GLP1R, GSTM1, HIF1A, HMOX1, HP, ICAM1, IGF1, IGF1R, IL10, IL1B, IL6, INS, LGALS3, LPL, MMP2, MMP9, MTOR, NFE2L2, NOS3, NOX4, NR3C2, PLG, PPARA, PPARG, PTGS2, PTH, SERPINE1, SOD1, TP53

Column: mmc3.xlsx-targets_associated_with_DN-target_gene_info_symbol
Caption: four metabolic diseases were selected from DisGeNET and Open Target database (Tables S1 and **S2**)  Table S2. Open Target Platform query with four metabolic diseases, related to Figure 1
Genes (1434): ABCA1, ABCB11, ABCC4, ABCD1, ABCG1, ABO, ACACB, ACADL, ACE, ACE2, ACHE, ACKR2, ACR, ACSM3, ACTA2, ACTB, ACTN4, ACVRL1, ADAM10, ADAM17, ADAMTS13, ADAMTS9, ADCY10, ADCY9, ADD1, ADD2, ADGRD1, ADGRG2, ADH1B, ADIPOQ, ADM, ADORA2A, ADORA2B, ADORA3, ADRA1A, ADRA1B, ADRA1D, ADRA2A, ADRA2B, ADRA2C, ADRB1, ADRB3, AFF3, AFM, AGBL1, AGER, AGRN, AGT, AGTR1, AGTR2, AHI1, AHR, AHSG, AIDA, AIF1, AIFM1, AIFM2, AKAP6, AKR1B1, AKR1B10, AKR1C4, AKT1, AKT1S1, ALB, ALCAM, ALDH2, ALDH7A1, ALG1, ALOX12, ALOX15, ALPI, ALPK1, AMD1, ANG, ANGPT1, ANGPT2, ANGPTL2, ANGPTL4, ANGPTL8, ANO1, ANO3, ANPEP, ANTXR1, ANXA1, ANXA13, ANXA2, ANXA3, AOC3, AOPEP, APAF1, APEH, APELA, APEX1, APLN, APLNR, APOA1, APOA5, APOB, APOC1, APOC3, APOE, APOH, APOL1, APOL2, APOL3, APOL4, APOM, APPL1, AQP11, AQP2, AQP5, ARAP1, ARG1, ARHGAP31, ARIH1, ARL5B, ARSA, ARSI, ASAH2, ATF3, ATF4, ATF6, ATL1, ATM, ATP1B1, ATP2A2, ATP2B2, ATP5IF1, ATP6AP2, AVP, AVPR2, AXIN1, AXIN2, AZGP1, B2M, BAD, BAG6, BAK1, BAMBI, BASP1, BBOX1, BCL2L11, BCO1, BDKRB1, BDKRB2, BDNF, BECN1, BEND7, BEST1, BGLAP, BGN, BIK, BLVRB, BMF, BMP2, BMP4, BMP5, BMP7, BNIP3, BOK, BRAP, BRD4, BTNL2, C1GALT1, C1QTNF3, C1QTNF6, C3, C5AR1, CA4, CABIN1, CACNA1C, CACNA1D, CACNA1F, CACNA1S, CADM1, CALB1, CALCRL, CALD1, CALHM3, CALM3, CAMKK2, CAPN10, CAPZA1, CARM1, CASP1, CASP3, CASP8, CASP9, CASR, CAT, CAV1, CCDC170, CCK, CCKAR, CCL17, CCL2, CCL20, CCL21, CCL24, CCL4, CCL5, CCN2, CCN3, CCN4, CCND2, CCNG2, CCR1, CCR2, CCR5, CCT2, CD109, CD14, CD163, CD19, CD22, CD2AP, CD33, CD34, CD36, CD4, CD40, CD40LG, CD44, CD59, CD63, CD68, CD69, CD74, CD79A, CD80, CD9, CD93, CDCA7, CDH1, CDH3, CDH4, CDK10, CDK5, CDK7, CDKAL1, CDKN1A, CDKN2A, CDKN2B, CDT1, CEACAM5, CERS4, CETP, CFAP251, CFD, CFH, CFHR5, CGN, CHAF1A, CHGA, CHI3L1, CHIT1, CHKA, CHLSN, CHM, CHN2, CIC, CISH, CLDN1, CLDN2, CLU, CLXN, CLYBL, CMA1, CNDP1, CNDP2, CNKSR3, CNR1, CNR2, CNTN4, COG2, COG6, COL4A1, COL4A3, COL8A1, COL8A2, COLEC11, COMP, COMT, CORIN, CP, CPB2, CPE, CPS1, CPSF4, CPVL, CR1, CREB1, CREM, CRP, CRTC1, CRX, CRYBG1, CRYZ, CSF1, CSF1R, CSF2, CSF3, CSK, CST2, CST3, CTLA4, CTNNB1, CTNNBIP1, CTNNBL1, CTSB, CTSL, CUBN, CUL5, CX3CL1, CX3CR1, CXCL10, CXCL11, CXCL12, CXCL16, CXCL17, CXCL5, CXCL6, CXCL8, CXCL9, CXCR3, CXCR4, CXCR5, CYBA, CYBB, CYCS, CYGB, CYP11B2, CYP19A1, CYP24A1, CYP27A1, CYP2E1, CYP2J2, CYP4B1, CYP4F2, DAAM1, DACH1, DBT, DCBLD2, DCDC1, DCN, DCSTAMP, DCTN3, DCXR, DDAH1, DDIT3, DDIT4, DDOST, DDT, DDX39B, DEFB1, DENR, DERL2, DES, DGCR2, DGKA, DGKH, DGUOK, DISC1, DKK1, DKK2, DLEU7, DLG2, DMP1, DNAJB9, DNASE1, DNASE1L3, DNM1L, DNMT1, DNMT3A, DNMT3B, DNPEP, DNTT, DPEP1, DPP4, DPYS, DRD2, DRD3, DSEL, DSP, DUSP1, DUSP26, DUSP29, DUSP4, DUSP9, E2F1, E2F3, EBF2, ECE1, EDA, EDN1, EDNRA, EDNRB, EEFSEC, EFHD2, EGF, EGFR, EGR1, EIF2AK2, EIF2AK4, ELAVL1, ELMO1, ELN, EMP1, ENG, ENHO, ENO2, ENPEP, ENPP1, ENPP2, ENTPD1, EOMES, EPHA3, EPHB2, EPHX2, EPO, EPOR, ERAP1, ERBB2, ERBB4, ERCC8, ERF, ERN1, ERP44, ERRFI1, ESAM, ESD, ESM1, ESR1, EXOSC4, EZH2, EZR, F10, F11, F2, F2R, F2RL1, F2RL3, F3, F8, FABP1, FABP2, FABP3, FABP4, FABP5, FAF1, FAR2, FARP2, FASLG, FBLN1, FBN1, FBXL20, FBXW7, FCN1, FCN2, FCN3, FFAR2, FGF1, FGF11, FGF2, FGF21, FGF23, FGL2, FHL2, FLCN, FLOT2, FLT1, FLT4, FMOD, FN1, FN3K, FNDC5, FOXA1, FOXG1, FOXO1, FOXO3, FOXO6, FRMD3, FSCN1, FST, FSTL3, FSTL4, FTO, G6PC1, G6PC2, G6PD, GABRB3, GABRR1, GADD45B, GAK, GAPDH, GAS1, GAS6, GATM, GC, GCGR, GCH1, GDF15, GFPT1, GFPT2, GH1, GHDC, GHR, GHRL, GHSR, GIPR, GJA1, GJB1, GJB2, GLA, GLB1, GLCCI1, GLIPR1, GLO1, GLP1R, GLRA3, GNAS, GNG7, GOT2, GPBAR1, GPC1, GPC5, GPI, GPX1, GPX4, GRAMD2B, GRAP, GRAP2, GRB2, GREM1, GRN, GSDMD, GSDME, GSK3B, GSN, GSTM1, GSTP1, GTPBP4, GUCY2D, GUSB, GYG1, GZF1, HAMP, HAVCR1, HBD, HCAR2, HCFC1, HCN4, HDAC4, HDAC9, HEMGN, HFE, HGF, HHEX, HHIP, HIF1A, HIPK2, HLA-B, HLA-C, HLA-DQA2, HLA-DQB1, HLA-DQB2, HLA-DRA, HLA-DRB1, HMBS, HMGA1, HMGA2, HMGB1, HMGCR, HMGN1, HMGN5, HMOX1, HMOX2, HNF1A, HNF1B, HNF4A, HNMT, HNRNPF, HP, HPGDS, HPSE, HRG, HRH1, HRH4, HSD11B2, HSPA5, HSPB1, HSPB3, HSPG2, HTR2A, HTR3A, HYOU1, IAPP, IARS1, ICAM1, ICAM3, ICOS, IDO1, IFI44, IFNG, IGF1, IGF1R, IGF2, IGF2BP2, IGF2R, IGFBP1, IGFBP2, IGFBP3, IGFBP4, IGFBP5, IGFBP6, IGFBP7, IKBKB, IKZF1, IL10, IL12A, IL13, IL15, IL17A, IL18, IL18BP, IL18R1, IL19, IL1A, IL1B, IL1R1, IL1R2, IL1RAP, IL1RN, IL2, IL20RA, IL20RB, IL22, IL22RA2, IL23R, IL33, IL4, IL5, IL6, IL6R, IL6ST, IL7R, IL9, ILK, IMMP2L, INHBC, INMT, INPPL1, INS, INS-IGF2, INSR, IPCEF1, IPPK, IQGAP1, IRAK1, IRAK4, IRF2BPL, IRF5, IRS1, IRS2, ITGA1, ITGA3, ITGAX, ITGB1, ITGB3, ITLN1, ITPR2, ITPR3, JAG1, JAK1, JAK2, JAZF1, JUN, KAT5, KCNH2, KCNIP1, KCNJ11, KCNMA1, KCNN4, KCNQ1, KDM6A, KDR, KEAP1, KIAA0825, KIF11, KIF20B, KIF2A, KIRREL1, KIRREL3, KL, KLF10, KLF15, KLF2, KLF4, KLF5, KLF6, KLK1, KLK3, KLKB1, KNG1, KRT18, KRT19, KRT79, L3MBTL3, LAD1, LARP6, LASP1, LBP, LCN2, LCORL, LDLR, LEF1, LEP, LEPR, LGALS1, LGALS3, LGALS9, LIAS, LIMK2, LIN28A, LIPC, LIPE, LMNA, LMNB2, LOX, LOXL2, LPA, LPAR1, LPL, LPO, LRG1, LRP2, LRP5, LRP6, LRPAP1, LRRC7, LSM1, LTA, LUM, MAD2L2, MAEA, MAFB, MAFK, MAIP1, MAOA, MAP2K1, MAP2K3, MAP3K1, MAP3K5, MAP3K7, MAP6, MAPK1, MAPK3, MAPK6, MAPK7, MAPKAPK2, MAPT, MASP2, MATN1, MATN2, MBL2, MBNL1, MBTPS1, MBTPS2, MC2R, MCAT, MCF2L2, MCIDAS, MCTP2, MDK, MDM2, MDM4, MED25, MEF2C, MEFV, MEP1B, MERTK, MFGE8, MFHAS1, MFN2, MGAT4C, MGP, MICAL1, MICB, MIF, MIOX, MKKS, MLIP, MLXIPL, MLYCD, MME, MMP10, MMP14, MMP16, MMP19, MMP2, MMP24, MMP3, MMP7, MMP8, MMP9, MMRN1, MPC2, MPEG1, MPO, MPZL2, MRAS, MRTFA, MSC, MSH5, MSN, MSRA, MSRB3, MSTN, MTDH, MTHFD1L, MTHFR, MTHFS, MTNR1B, MTOR, MTRR, MTSS1, MTTP, MUC5AC, MYF5, MYH9, MYOM2, MZF1, NAA25, NAALADL2, NAGA, NALF2, NAMPT, NANOS1, NAT2, NAT8, NAV2, NCALD, NCF1, NCK1, NCR2, NCR3, NDN, NDUFAB1, NEDD4L, NES, NEURL1, NF2, NFAT5, NFATC1, NFE2L2, NFIC, NFKB1, NFKBIA, NGF, NHEJ1, NISCH, NKG7, NKX2-3, NLRC4, NLRC5, NLRP1, NLRP11, NLRP12, NLRP3, NLRX1, NMI, NOD2, NOS1, NOS1AP, NOS2, NOS3, NOTCH1, NOTCH2, NOTCH3, NOTCH4, NOX1, NOX3, NOX4, NOX5, NPHS1, NPHS2, NPNT, NPPA, NPS, NQO1, NR0B2, NR1H4, NR1I2, NR3C2, NR4A1, NR5A1, NRK, NRN1, NRP1, NSA2, NSF, NT5C1A, NTN1, NTNG1, NTRK1, NUCB2, NUCLEOLIN, NUP153, NUP43, NXPH1, NXPH2, OGA, OGN, OLR1, OPN1LW, OPN1SW, OPTN, ORM1, P2RX4, P2RX7, PACSIN2, PAEP, PAFAH1B2, PALLD, PAPPA, PAQR3, PAQR4, PARK7, PARP1, PAX4, PCLAF, PCNA, PCSK9, PDE10A, PDE1A, PDE1B, PDE1C, PDE2A, PDE3A, PDE3B, PDE4A, PDE4B, PDE4C, PDE4D, PDE5A, PDE6A, PDE6B, PDE6C, PDE6D, PDE6G, PDE6H, PDE7A, PDE7B, PDE8A, PDE8B, PDE9A, PDGFRB, PDPN, PEAR1, PEBP1, PECAM1, PEG3, PEPD, PFKFB2, PFN3, PGD, PGF, PGS1, PHACTR1, PHLDB1, PHLPP1, PHYH, PI3, PIAS4, PICK1, PIGN, PIK3C2B, PINK1, PITRM1, PKD2L1, PKLR, PKM, PLA2G1B, PLA2G4A, PLA2R1, PLAG1, PLAT, PLAU, PLAUR, PLCE1, PLCG1, PLEK, PLEKHH2, PLEKHO1, PLG, PLIN1, PLIN2, PLPP3, PLSCR3, PLXDC2, PLXNA1, PNLIP, PNMT, PODN, PODXL, POLR1H, PON1, PON2, POPDC3, POSTN, POU5F1, PPARA, PPARD, PPARG, PPARGC1A, PPBP, PPIA, PPIF, PPP1R8, PPP5C, PRC1, PRDM16, PRH1, PRH2, PRKAA2, PRKAG2, PRKCA, PRKCB, PRKCSH, PRKD1, PRL, PRLR, PRMT1, PROCR, PRRC2A, PRRX2, PRSS27, PRSS8, PSEN1, PSMA6, PSMB8, PSMD9, PSME1, PSME2, PTAFR, PTEN, PTGDS, PTGER1, PTGER2, PTGS1, PTGS2, PTH, PTH1R, PTHLH, PTK2, PTN, PTPN1, PTPN11, PTPN2, PTPN22, PTPRB, PTPRD, PTPRJ, PTPRO, PTTG1, PVR, QDPR, RAB38, RAC1, RAD21L1, RALA, RAMP2, RAMP3, RAPGEF5, RARRES2, RASA1, RBM38, RBM43, RBM45, RBP4, RCAN1, RDX, RECK, REG1A, REL, REN, RETN, REV1, REV3L, RGL1, RGMA, RGN, RHBDF2, RHOF, RIPK2, RIPK3, RNASE2, RND3, RNF5, RNLS, ROBO1, ROBO2, ROCK1, ROCK2, ROMO1, RPGRIP1L, RPL17, RPS12, RPS6KA3, RPS6KB1, RPTOR, RTCA, RXFP1, RXRA, RXRG, S100A6, S100A8, S1PR1, S1PR2, SAA1, SCAF4, SCAF8, SCARB1, SCD, SCGB1A1, SDC2, SDC4, SEC14L1, SEC63, SELE, SELL, SELP, SEMA3A, SEPHS1, SERPINA1, SERPINA12, SERPINA4, SERPINA5, SERPINB3, SERPINB7, SERPINC1, SERPINE1, SERPINF1, SERPINF2, SERPINH1, SETD2, SETD7, SEZ6L, SFI1, SFPQ, SGK1, SH3BP2, SH3KBP1, SHBG, SHROOM3, SI, SIAH1, SIGLEC1, SIK3, SIRT1, SIRT3, SIRT4, SKIC2, SLC11A2, SLC12A1, SLC12A3, SLC16A3, SLC17A5, SLC22A1, SLC22A2, SLC22A3, SLC22A6, SLC22A8, SLC25A1, SLC25A16, SLC25A19, SLC25A3, SLC25A32, SLC29A1, SLC2A1, SLC2A12, SLC2A2, SLC2A4, SLC2A9, SLC30A7, SLC30A8, SLC33A1, SLC5A1, SLC5A2, SLC6A6, SLC7A1, SLC7A2, SLC9A1, SLC9A3, SLC9A8, SLCO6A1, SLITRK3, SLN, SLX4IP, SMAD1, SMAD2, SMAD3, SMAD4, SMAD5, SMAD7, SMC2, SMOX, SMS, SNAI1, SNAI2, SNAP25, SNRNP27, SOAT1, SOCS1, SOCS2, SOCS5, SOD1, SOD2, SOD3, SORBS1, SORBS2, SORD, SOST, SOSTDC1, SOX17, SOX2, SOX6, SOX9, SP3, SPARC, SPEF2, SPG7, SPHK1, SPIB, SPINK1, SPMIP8, SPON2, SPP1, SPRR3, SRC, SREBF1, SREBF2, SRF, SRL, SRSF1, SST, ST13, ST3GAL4, STAP2, STAT1, STAT3, STAT5A, STAT6, STC1, STIL, STIM1, STIM2, STK11, STK4, STXBP4, SUCNR1, SUCO, SULT1E1, SUMO4, SUV39H2, SYK, SYNM, SYNPO, SYVN1, TAC1, TAGLN, TALDO1, TCF12, TCF4, TCF7, TCF7L2, TEK, TET2, TF, TFAP2A, TFCP2, TFEB, TFF2, TFG, TFPI, TFRC, TGFA, TGFB1, TGFB1I1, TGFBI, TGFBR1, TGFBR2, TGM2, TGM4, THBD, THBS1, THEM4, THRB, TIAM2, TIMM44, TIMM8A, TIMP1, TIMP2, TIMP3, TIPE2, TKT, TLR2, TLR4, TMSB4X, TNC, TNF, TNFAIP8, TNFRSF10A, TNFRSF10D, TNFRSF11B, TNFRSF19, TNFRSF1A, TNFRSF1B, TNFRSF9, TNFSF10, TNFSF11, TNFSF14, TNNT2, TNXB, TP53, TP53INP1, TPM3, TPO, TPT1, TRAF5, TRAF6, TREM1, TRERF1, TRH, TRIAP1, TRIB3, TRIM13, TRIP10, TRPC1, TRPC6, TRPM6, TRPV1, TRPV4, TSBP1, TSC1, TSC2, TSEN2, TSHR, TSPYL2, TTLL7, TTR, TUBB, TUBB1, TUBB2A, TUBB2B, TUBB3, TUBB4A, TUBB4B, TUBB6, TUBB8, TWSG1, TXN, TXNDC9, TXNIP, TXNL1, TXNL4B, TYR, UBB, UBE2D1, UBE3C, UBE4A, UBL4A, UCHL1, UCN, UCN3, UCP1, UCP2, UCP3, UHRF1, UMOD, UNC13B, UNC5B, USF1, USF2, USP22, UTS2, UTS2R, UVRAG, VASH1, VASH2, VASN, VCAM1, VDR, VEGFA, VEGFB, VEGFC, VGLL3, VIM, VIP, VNN1, VTN, VWF, WDR12, WDR64, WDR83, WFS1, WNT16, WNT3, WNT4, WNT5A, WNT6, WT1, XBP1, XDH, XIAP, XPR1, XRCC1, XRCC3, XRCC6, XYLT1, XYLT2, YBX1, YY1, ZEB1, ZEB2, ZFP36, ZFP90, ZFPM2, ZFYVE9, ZGLP1, ZNF236, ZNF365, ZNF746, ZNF808

Column: mmc3.xlsx-targets_associated_with_DN-target_id
Caption: four metabolic diseases were selected from DisGeNET and Open Target database (Tables S1 and **S2**)  Table S2. Open Target Platform query with four metabolic diseases, related to Figure 1
Genes (1434): ABCA1, ABCB11, ABCC4, ABCD1, ABCG1, ABO, ACACB, ACADL, ACE, ACE2, ACHE, ACKR2, ACR, ACSM3, ACTA2, ACTB, ACTN4, ACVRL1, ADAM10, ADAM17, ADAMTS13, ADAMTS9, ADCY10, ADCY9, ADD1, ADD2, ADGRD1, ADGRG2, ADH1B, ADIPOQ, ADM, ADORA2A, ADORA2B, ADORA3, ADRA1A, ADRA1B, ADRA1D, ADRA2A, ADRA2B, ADRA2C, ADRB1, ADRB3, AFF3, AFM, AGBL1, AGER, AGRN, AGT, AGTR1, AGTR2, AHI1, AHR, AHSG, AIDA, AIF1, AIFM1, AIFM2, AKAP6, AKR1B1, AKR1B10, AKR1C4, AKT1, AKT1S1, ALB, ALCAM, ALDH2, ALDH7A1, ALG1, ALOX12, ALOX15, ALPI, ALPK1, AMD1, ANG, ANGPT1, ANGPT2, ANGPTL2, ANGPTL4, ANGPTL8, ANO1, ANO3, ANPEP, ANTXR1, ANXA1, ANXA13, ANXA2, ANXA3, AOC3, AOPEP, APAF1, APEH, APELA, APEX1, APLN, APLNR, APOA1, APOA5, APOB, APOC1, APOC3, APOE, APOH, APOL1, APOL2, APOL3, APOL4, APOM, APPL1, AQP11, AQP2, AQP5, ARAP1, ARG1, ARHGAP31, ARIH1, ARL5B, ARSA, ARSI, ASAH2, ATF3, ATF4, ATF6, ATL1, ATM, ATP1B1, ATP2A2, ATP2B2, ATP5IF1, ATP6AP2, AVP, AVPR2, AXIN1, AXIN2, AZGP1, B2M, BAD, BAG6, BAK1, BAMBI, BASP1, BBOX1, BCL2L11, BCO1, BDKRB1, BDKRB2, BDNF, BECN1, BEND7, BEST1, BGLAP, BGN, BIK, BLVRB, BMF, BMP2, BMP4, BMP5, BMP7, BNIP3, BOK, BRAP, BRD4, BTNL2, C1GALT1, C1QTNF3, C1QTNF6, C3, C5AR1, CA4, CABIN1, CACNA1C, CACNA1D, CACNA1F, CACNA1S, CADM1, CALB1, CALCRL, CALD1, CALHM3, CALM3, CAMKK2, CAPN10, CAPZA1, CARM1, CASP1, CASP3, CASP8, CASP9, CASR, CAT, CAV1, CCDC170, CCK, CCKAR, CCL17, CCL2, CCL20, CCL21, CCL24, CCL4, CCL5, CCN2, CCN3, CCN4, CCND2, CCNG2, CCR1, CCR2, CCR5, CCT2, CD109, CD14, CD163, CD19, CD22, CD2AP, CD33, CD34, CD36, CD4, CD40, CD40LG, CD44, CD59, CD63, CD68, CD69, CD74, CD79A, CD80, CD9, CD93, CDCA7, CDH1, CDH3, CDH4, CDK10, CDK5, CDK7, CDKAL1, CDKN1A, CDKN2A, CDKN2B, CDT1, CEACAM5, CERS4, CETP, CFAP251, CFD, CFH, CFHR5, CGN, CHAF1A, CHGA, CHI3L1, CHIT1, CHKA, CHLSN, CHM, CIC, CISH, CLDN1, CLDN2, CLU, CLXN, CLYBL, CMA1, CNDP1, CNDP2, CNKSR3, CNR1, CNR2, CNTN4, COG2, COG6, COL4A1, COL4A3, COL8A1, COL8A2, COLEC11, COMP, COMT, CORIN, CP, CPB2, CPE, CPS1, CPSF4, CPVL, CR1, CREB1, CREM, CRP, CRTC1, CRX, CRYBG1, CRYZ, CSF1, CSF1R, CSF2, CSF3, CSK, CST2, CST3, CTLA4, CTNNB1, CTNNBIP1, CTNNBL1, CTSB, CTSL, CUBN, CUL5, CX3CL1, CX3CR1, CXCL10, CXCL11, CXCL12, CXCL16, CXCL17, CXCL5, CXCL6, CXCL8, CXCL9, CXCR3, CXCR4, CXCR5, CYBA, CYBB, CYCS, CYGB, CYP11B2, CYP19A1, CYP24A1, CYP27A1, CYP2E1, CYP2J2, CYP4B1, CYP4F2, DAAM1, DACH1, DBT, DCBLD2, DCDC1, DCN, DCSTAMP, DCTN3, DCXR, DDAH1, DDIT3, DDIT4, DDOST, DDT, DDX39B, DEFB1, DENR, DERL2, DES, DGCR2, DGKA, DGKH, DGUOK, DISC1, DKK1, DKK2, DLEU7, DLG2, DMP1, DNAJB9, DNASE1, DNASE1L3, DNM1L, DNMT1, DNMT3A, DNMT3B, DNPEP, DNTT, DPEP1, DPP4, DPYS, DRD2, DRD3, DSEL, DSP, DUSP1, DUSP26, DUSP29, DUSP4, DUSP9, E2F1, E2F3, EBF2, ECE1, EDA, EDN1, EDNRA, EDNRB, EEFSEC, EFHD2, EGF, EGFR, EGR1, EIF2AK2, EIF2AK4, ELAVL1, ELMO1, ELN, EMP1, ENG, ENHO, ENO2, ENPEP, ENPP1, ENPP2, ENTPD1, EOMES, EPHA3, EPHB2, EPHX2, EPO, EPOR, ERAP1, ERBB2, ERBB4, ERCC8, ERF, ERN1, ERP44, ERRFI1, ESAM, ESD, ESM1, ESR1, EXOSC4, EZH2, EZR, F10, F11, F2, F2R, F2RL1, F2RL3, F3, F8, FABP1, FABP2, FABP3, FABP4, FABP5, FAF1, FAR2, FARP2, FASLG, FBLN1, FBN1, FBXL20, FBXW7, FCN1, FCN2, FCN3, FFAR2, FGF1, FGF11, FGF2, FGF21, FGF23, FGL2, FHL2, FLCN, FLOT2, FLT1, FLT4, FMOD, FN1, FN3K, FNDC5, FOXA1, FOXG1, FOXO1, FOXO3, FOXO6, FRMD3, FSCN1, FST, FSTL3, FSTL4, FTO, G6PC1, G6PC2, G6PD, GABRB3, GABRR1, GADD45B, GAK, GAPDH, GAS1, GAS6, GATM, GC, GCGR, GCH1, GDF15, GFPT1, GFPT2, GH1, GHDC, GHR, GHRL, GHSR, GIPR, GJA1, GJB1, GJB2, GLA, GLB1, GLCCI1, GLIPR1, GLO1, GLP1R, GLRA3, GNAS, GNG7, GOT2, GPBAR1, GPC1, GPC5, GPI, GPX1, GPX4, GRAMD2B, GRAP, GRAP2, GRB2, GREM1, GRN, GSDMD, GSDME, GSK3B, GSN, GSTM1, GSTP1, GTPBP4, GUCY2D, GUSB, GYG1, GZF1, HAMP, HAVCR1, HBD, HCAR2, HCFC1, HCN4, HDAC4, HDAC9, HEMGN, HFE, HGF, HHEX, HHIP, HIF1A, HIPK2, HLA-B, HLA-C, HLA-DQA2, HLA-DQB1, HLA-DQB2, HLA-DRA, HLA-DRB1, HMBS, HMGA1, HMGA2, HMGB1, HMGCR, HMGN1, HMGN5, HMOX1, HMOX2, HNF1A, HNF1B, HNF4A, HNMT, HNRNPF, HP, HPGDS, HPSE, HRG, HRH1, HRH4, HSD11B2, HSPA5, HSPB1, HSPB3, HSPG2, HTR2A, HTR3A, HYOU1, IAPP, IARS1, ICAM1, ICAM3, ICOS, IDO1, IFI44, IFNG, IGF1, IGF1R, IGF2, IGF2BP2, IGF2R, IGFBP1, IGFBP2, IGFBP3, IGFBP4, IGFBP5, IGFBP6, IGFBP7, IKBKB, IKZF1, IL10, IL12A, IL13, IL15, IL17A, IL18, IL18BP, IL18R1, IL19, IL1A, IL1B, IL1R1, IL1R2, IL1RAP, IL1RN, IL2, IL20RA, IL20RB, IL22, IL22RA2, IL23R, IL33, IL4, IL5, IL6, IL6R, IL6ST, IL7R, IL9, ILK, IMMP2L, INHBC, INMT, INPPL1, INS, INS-IGF2, INSR, IPCEF1, IPPK, IQGAP1, IRAK1, IRAK4, IRF2BPL, IRF5, IRS1, IRS2, ITGA1, ITGA3, ITGAX, ITGB1, ITGB3, ITLN1, ITPR2, ITPR3, JAG1, JAK1, JAK2, JAZF1, JUN, KAT5, KCNH2, KCNIP1, KCNJ11, KCNMA1, KCNN4, KCNQ1, KDM6A, KDR, KEAP1, KIAA0825, KIF11, KIF20B, KIF2A, KIRREL1, KIRREL3, KL, KLF10, KLF15, KLF2, KLF4, KLF5, KLF6, KLK1, KLK3, KLKB1, KNG1, KRT18, KRT19, KRT79, L3MBTL3, LAD1, LARP6, LASP1, LBP, LCN2, LCORL, LDLR, LEF1, LEP, LEPR, LGALS1, LGALS3, LGALS9, LIAS, LIMK2, LIN28A, LIPC, LIPE, LMNA, LMNB2, LOC124903372, LOC128706665, LOC128706666, LOX, LOXL2, LPA, LPAR1, LPL, LPO, LRG1, LRP2, LRP5, LRP6, LRPAP1, LRRC7, LSM1, LTA, LUM, MAD2L2, MAEA, MAFB, MAFK, MAIP1, MAOA, MAP2K1, MAP2K3, MAP3K1, MAP3K5, MAP3K7, MAP6, MAPK1, MAPK3, MAPK6, MAPK7, MAPKAPK2, MAPT, MASP2, MATN1, MATN2, MBL2, MBNL1, MBTPS1, MBTPS2, MC2R, MCAT, MCF2L2, MCIDAS, MCTP2, MDK, MDM2, MDM4, MED25, MEF2C, MEFV, MEP1B, MERTK, MFGE8, MFHAS1, MFN2, MGAT4C, MGP, MICAL1, MICB, MIF, MIOX, MKKS, MLIP, MLXIPL, MLYCD, MME, MMP10, MMP14, MMP16, MMP19, MMP2, MMP24, MMP3, MMP7, MMP8, MMP9, MMRN1, MPC2, MPEG1, MPO, MPZL2, MRAS, MRTFA, MSC, MSH5, MSN, MSRA, MSRB3, MSTN, MTDH, MTHFD1L, MTHFR, MTHFS, MTNR1B, MTOR, MTRR, MTSS1, MTTP, MUC5AC, MYF5, MYH9, MYOM2, MZF1, NAA25, NAALADL2, NAGA, NALF2, NAMPT, NANOS1, NAT2, NAT8, NAV2, NCALD, NCF1, NCK1, NCR2, NCR3, NDN, NDUFAB1, NEDD4L, NES, NEURL1, NF2, NFAT5, NFATC1, NFE2L2, NFIC, NFKB1, NFKBIA, NGF, NHEJ1, NISCH, NKG7, NKX2-3, NLRC4, NLRC5, NLRP1, NLRP11, NLRP12, NLRP3, NLRX1, NMI, NOD2, NOS1, NOS1AP, NOS2, NOS3, NOTCH1, NOTCH2, NOTCH3, NOTCH4, NOX1, NOX3, NOX4, NPHS1, NPHS2, NPNT, NPPA, NPS, NQO1, NR0B2, NR1H4, NR1I2, NR3C2, NR4A1, NR5A1, NRK, NRN1, NRP1, NSA2, NSF, NT5C1A, NTN1, NTNG1, NTRK1, NUCB2, NUCLEOLIN, NUP153, NUP43, NXPH1, NXPH2, OGA, OGN, OLR1, OPN1LW, OPN1SW, OPTN, ORM1, P2RX4, P2RX7, PACSIN2, PAEP, PAFAH1B2, PALLD, PAPPA, PAQR3, PAQR4, PARK7, PARP1, PAX4, PCLAF, PCNA, PCSK9, PDE10A, PDE1A, PDE1B, PDE1C, PDE2A, PDE3A, PDE3B, PDE4A, PDE4B, PDE4C, PDE4D, PDE5A, PDE6A, PDE6B, PDE6C, PDE6D, PDE6G, PDE6H, PDE7A, PDE7B, PDE8A, PDE8B, PDE9A, PDGFRB, PDPN, PEAR1, PEBP1, PECAM1, PEG3, PEPD, PFKFB2, PFN3, PGD, PGF, PGS1, PHACTR1, PHLDB1, PHLPP1, PHYH, PI3, PIAS4, PICK1, PIGN, PIK3C2B, PINK1, PITRM1, PKD2L1, PKLR, PKM, PLA2G1B, PLA2G4A, PLA2R1, PLAG1, PLAT, PLAU, PLAUR, PLCE1, PLCG1, PLEK, PLEKHH2, PLEKHO1, PLG, PLIN1, PLIN2, PLPP3, PLSCR3, PLXDC2, PLXNA1, PNLIP, PNMT, PODN, PODXL, POLR1H, PON1, PON2, POPDC3, POSTN, POU5F1, PPARA, PPARD, PPARG, PPARGC1A, PPBP, PPIA, PPIF, PPP1R8, PPP5C, PRC1, PRDM16, PRH1, PRH2, PRKAA2, PRKAG2, PRKCA, PRKCB, PRKCSH, PRKD1, PRL, PRLR, PRMT1, PROCR, PRRC2A, PRRX2, PRSS27, PRSS8, PSEN1, PSMA6, PSMB8, PSMD9, PSME1, PSME2, PTAFR, PTEN, PTGDS, PTGER1, PTGER2, PTGS1, PTGS2, PTH, PTH1R, PTHLH, PTK2, PTN, PTPN1, PTPN11, PTPN2, PTPN22, PTPRB, PTPRD, PTPRJ, PTPRO, PTTG1, PVR, QDPR, RAB38, RAC1, RAD21L1, RALA, RAMP2, RAMP3, RAPGEF5, RARRES2, RASA1, RBM38, RBM43, RBM45, RBP4, RCAN1, RDX, RECK, REG1A, REL, REN, RETN, REV1, REV3L, RGL1, RGMA, RGN, RHBDF2, RHOF, RIPK2, RIPK3, RNASE2, RND3, RNF5, RNLS, ROBO1, ROBO2, ROCK1, ROCK2, ROMO1, RPGRIP1L, RPL17, RPS12, RPS6KA3, RPS6KB1, RPTOR, RTCA, RXFP1, RXRA, RXRG, S100A6, S100A8, S1PR1, S1PR2, SAA1, SCAF4, SCAF8, SCARB1, SCD, SCGB1A1, SDC2, SDC4, SEC14L1, SEC63, SELE, SELL, SELP, SEMA3A, SEPHS1, SERPINA1, SERPINA12, SERPINA4, SERPINA5, SERPINB3, SERPINB7, SERPINC1, SERPINE1, SERPINF1, SERPINF2, SERPINH1, SETD2, SETD7, SEZ6L, SFI1, SFPQ, SGK1, SH3BP2, SH3KBP1, SHBG, SHROOM3, SI, SIAH1, SIGLEC1, SIK3, SIRT1, SIRT3, SIRT4, SKIC2, SLC11A2, SLC12A1, SLC12A3, SLC16A3, SLC17A5, SLC22A1, SLC22A2, SLC22A3, SLC22A6, SLC22A8, SLC25A1, SLC25A16, SLC25A19, SLC25A3, SLC25A32, SLC29A1, SLC2A1, SLC2A12, SLC2A2, SLC2A4, SLC2A9, SLC30A7, SLC30A8, SLC33A1, SLC5A1, SLC5A2, SLC6A6, SLC7A1, SLC7A2, SLC9A1, SLC9A3, SLC9A8, SLCO6A1, SLITRK3, SLN, SLX4IP, SMAD1, SMAD2, SMAD3, SMAD4, SMAD5, SMAD7, SMC2, SMOX, SMS, SNAI1, SNAI2, SNAP25, SNRNP27, SOAT1, SOCS1, SOCS2, SOCS5, SOD1, SOD3, SORBS1, SORBS2, SORD, SOST, SOSTDC1, SOX17, SOX2, SOX6, SOX9, SP3, SPARC, SPEF2, SPG7, SPHK1, SPIB, SPINK1, SPMIP8, SPON2, SPP1, SPRR3, SRC, SREBF1, SREBF2, SRF, SRL, SRSF1, SST, ST13, ST3GAL4, STAP2, STAT1, STAT3, STAT5A, STAT6, STC1, STIL, STIM1, STIM2, STK11, STK4, STXBP4, SUCNR1, SUCO, SULT1E1, SUMO4, SUV39H2, SYK, SYNM, SYNPO, SYVN1, TAC1, TAGLN, TALDO1, TCF12, TCF4, TCF7, TCF7L2, TEK, TET2, TF, TFAP2A, TFCP2, TFEB, TFF2, TFG, TFPI, TFRC, TGFA, TGFB1, TGFB1I1, TGFBI, TGFBR1, TGFBR2, TGM2, TGM4, THBD, THBS1, THEM4, THRB, TIAM2, TIMM44, TIMM8A, TIMP1, TIMP2, TIMP3, TIPE2, TKT, TLR2, TLR4, TMSB4X, TNC, TNF, TNFAIP8, TNFRSF10A, TNFRSF10D, TNFRSF11B, TNFRSF19, TNFRSF1A, TNFRSF1B, TNFRSF9, TNFSF10, TNFSF11, TNFSF14, TNNT2, TNXB, TP53, TP53INP1, TPM3, TPO, TPT1, TRAF5, TRAF6, TREM1, TRERF1, TRH, TRIAP1, TRIB3, TRIM13, TRIP10, TRPC1, TRPC6, TRPM6, TRPV1, TRPV4, TSBP1, TSC1, TSC2, TSEN2, TSHR, TSPYL2, TTLL7, TTR, TUBB, TUBB1, TUBB2A, TUBB2B, TUBB3, TUBB4A, TUBB4B, TUBB6, TUBB8, TWSG1, TXN, TXNDC9, TXNIP, TXNL1, TXNL4B, TYR, UBB, UBE2D1, UBE3C, UBE4A, UBL4A, UCHL1, UCN, UCN3, UCP1, UCP2, UCP3, UHRF1, UMOD, UNC13B, UNC5B, USF1, USF2, USP22, UTS2, UTS2R, UVRAG, VASH1, VASH2, VASN, VCAM1, VDR, VEGFA, VEGFB, VEGFC, VGLL3, VIM, VIP, VNN1, VTN, VWF, WDR12, WDR64, WDR83, WFS1, WNT16, WNT3, WNT4, WNT5A, WNT6, WT1, XBP1, XDH, XIAP, XPR1, XRCC1, XRCC3, XRCC6, XYLT1, XYLT2, YBX1, YY1, ZEB1, ZEB2, ZFP36, ZFP90, ZFPM2, ZFYVE9, ZGLP1, ZNF236, ZNF365, ZNF746, ZNF808

Column: mmc3.xlsx-72_shared_genes-ACE2
Caption: four metabolic diseases were selected from DisGeNET and Open Target database (Tables S1 and **S2**)  Table S2. Open Target Platform query with four metabolic diseases, related to Figure 1
Genes (71): AHSG, ALB, APLN, APOE, CCL2, CD34, CD36, CMA1, CRP, CSF3, CST3, CXCL12, DPP4, ENG, ESR1, FABP4, FGF21, GDF15, HGF, HIF1A, HMOX1, ICAM1, IGF1, IL10, IL17A, IL18, IL33, IL6, INS, ITLN1, KL, LCN2, LEP, LGALS3, LPA, MBL2, MMP2, MMP9, MPO, MSC, MTHFR, MTOR, NAMPT, NLRP3, NOS2, NOS3, PAPPA, PPARA, PPARG, PPARGC1A, PRL, PTH, RAPGEF5, RARRES2, RBP4, REN, RETN, SERPINE1, SIRT1, SLC17A5, SLC33A1, SOD2, SPP1, STAT3, TIMP1, TLR4, TNF, TNFRSF11B, VDR, VEGFA, VWF
